Paper: PMC6598503
Gene lists read by software from the paper's tables and supplementary files (Rummagene). Names were converted to human gene symbols, whatever the organism studied; row order is not kept.

Column: main.nxml--FC
Caption: The mechanical properties are shown in **Table 2**  Evaluation parameters of the composite filmsF1F2F3F4F5F6F7F8F9F10F11
Genes (9): ATP5PF, F10, F5, F11, F8, F3, F2, F9, F7
